Paper: PMC7808918
Gene lists read by software from the paper's tables and supplementary files (Rummagene). Names were converted to human gene symbols, whatever the organism studied; row order is not kept.

Column: main.nxml--Genes
Caption: clinical phenotypes and genetic variants found in patients with epileptic-dyskinetic encephalopathies are summarized in **Table 1**  Early-onset epileptic encephalopathies caused by genetic mutations accompanied by intractable involuntary movementsARXSTXBP1GNAO1FOXG1GRIN1GRIN2BCDKL5SCN1ASCN2ASETD5ALG13TBL1XR1HECW2GABRA2SCN8ACYFIP2PIGP
Genes (17): STXBP1 CYFIP2 PIGP ALG13 SCN2A ARX SCN8A TBL1XR1 GRIN2B HECW2 GABRA2 FOXG1 SETD5 GNAO1 CDKL5 GRIN1 SCN1A
